Gene lists read by software from the paper's tables and supplementary files (Rummagene). Names were converted to human gene symbols, whatever the organism studied; row order is not kept.

Genes (96): ACE, ACHE, ADORA1, ADORA2A, ADORA2B, ADORA3, ADRA1A, ADRA1B, ADRA2A, ADRA2B, ADRB1, ADRB2, AGTR1, AGTR2, AR, AVPR1A, BDKRB2, CACNA1A, CACNA1C, CALCRL, CCKAR, CHRM1, CHRM2, CHRM3, CHRM4, CHRM5, CHRNA1, CHRNA4, CNR1, CNR2, DRD1, DRD2, DRD5, EDNRA, EDNRB, GABRA1, GRIN1, HRH1, HRH2, HTR1A, HTR1B, HTR2A, HTR2B, HTR2C, HTR3A, HTR3B, HTR3C, HTR3D, HTR3E, HTR4, HTR7, KCNE1, KCNH2, KCNJ1, KCNJ10, KCNJ11, KCNJ8, KCNN1, KCNN2, KCNN3, KCNQ1, LCK, MAOA, NPY1R, NR3C1, OPRD1, OPRK1, OPRM1, P2RX1, P2RX2, P2RX3, P2RX4, P2RX5, P2RX6, P2RX7, PDE3A, PDE4D, PPARG, PTAFR, PTGER2, PTGS1, PTGS2, SCN5A, SIGMAR1, SLC6A1, SLC6A11, SLC6A13, SLC6A2, SLC6A3, SLC6A4, TACR1, TACR2, TNF, TSPO, UTS2R, VIPR1
Column: pone.0252533.s001.txt--GENE_NAME
Caption: of interest for safety purposes (referred in this article “the list” and available in **S1 File**)  Initial list of off-targets of interest extracted from literature.(TXT)  Click here for additional data file

Genes (46): ACHE, ADRA1A, ADRA1B, ADRB2, AR, AVPR1A, CACNA1C, CHRM1, CHRM2, CHRM3, CHRM4, CHRM5, CHRNA1, CNR1, CNR2, DRD1, DRD2, HRH1, HTR1A, HTR1B, HTR2A, HTR2B, HTR2C, HTR3A, HTR4, KCNH2, LCK, MAOA, NR3C1, OPRD1, OPRK1, OPRM1, P2RX7, PDE3A, PDE4D, PPARG, PTGS1, PTGS2, SCN5A, SLC6A2, SLC6A3, SLC6A4, TACR1, TACR2, TNF, UTS2R
Column: pone.0252533.s002.xlsx-SAFETY_RELATED_TARGETS_INCLUDED-GENE_NAME
Caption: available in supporting information with the significant associations obtained with the random effects model (**S2 File**)  List of target–tissue associations produced (random effects).(XLSX)  Click here for additional data file

Paper: PMC8186779
